Source: Rummagene, which extracts columns of genes from supplementary tables. Genes are given as human symbols even where the study used another organism, and not in the table's order.

Genes (5): IL6 JUN TP53 EGFR AKT1
Column: medi-102-e33884.nxml--Name
Caption: further analyze the PPI network, we selected the top 5 hub proteins (JUN, AKT1, TP5**3**)  Top 5 genes in the PPI network ranked by the MCC methodJUNAKT1TP53IL-6EGFR

Paper: PMC10219746
